Paper: PMC8811537 (part 1 of 2)
Gene lists read by software from the paper's tables and supplementary files (Rummagene). Names were converted to human gene symbols, whatever the organism studied; row order is not kept.

Column: mmc5.xlsx-Suppl_Table_1-Unnamed_2
Caption: Multimedia component 5
Genes (53): CCDC88B CCR6 CD226 CD28 CD58 CD80 CLEC16A CXCR5 DENND1B DNMT3A DPEP3 ELMO1 ETS1 FAM177A1 FCRL3 ID2 IKZF3 IL12A IL12B IL12RB2 IL21R IL7R INAVA IRF5 IRF7 IRF8 ITGB8 MAPT NDFIP1 NFKB1 PLCL2 POU2AF1 PRDM1 RAD51B RARB RIN3 SH2B3 SPIB ST8SIA4 STAT4 SYNGR1 TET2 TMEM163 TNFAIP2 TNFAIP3 TNFRSF1A TNFSF11 TNFSF14 TNFSF15 TRIM14 TYK2 WDFY4 ZC3HAV1L

Column: mmc5.xlsx-Suppl_Table_2-Unnamed_7
Caption: Multimedia component 5
Genes (7): ARID3A CCL20 DGKQ IL16 IL21 PAM PRKCB

Column: mmc5.xlsx-Suppl_Table_3-Unnamed_8
Caption: Multimedia component 5
Genes (36): ATXN2 CACNA1S CCR6 CD226 CD58 CLEC16A DEAF1 DNMT3A ELMO1 EXOC3L4 FCRL3 IL12RB2 IRF5 ITGB8 KANSL1 MAST3 MFSD6 MMEL1 NAB1 NDFIP1 PLCL2 POU2AF1 RAD51B RARB RIN3 SPIB ST8SIA4 STAT4 TIMMDC1 TMEM163 TNFRSF1A TNFSF15 TNPO3 TYK2 WDFY4 ZC3HAV1

Column: mmc5.xlsx-Suppl_Table_3-Unnamed_15
Caption: Multimedia component 5
Genes (7): BTG4 CD58 IKZF3 NFKB1 POGLUT1 STAT4 TMEM163

Column: mmc5.xlsx-Suppl_Table_9-Unnamed_9
Caption: Multimedia component 5
Genes (24): ARHGAP31 CACNA1S CCDC88B CD226 CRHR1 DUS2 FCRL3 GSDMB IL7R INAVA KANSL1 KCNJ5 MANBA MAPT MMEL1 SLC12A4 SPIB SPPL2C STH TIMMDC1 TYK2 WDFY4 ZC3HAV1 ZPBP2

Column: mmc5.xlsx-Suppl_Table_10-Unnamed_2
Caption: Multimedia component 5
Genes (1390): ABCB4 ABCB5 ABCG1 ABI2 ABLIM1 ACAD10 ACAP3 ACBD4 ACD ACKR1 ACMSD ACP5 ACRBP ACTN1 ACVR1 ACYP1 ADAM19 ADAM23 ADAM28 ADAMTS1 ADCY3 ADGRE5 ADM ADRA1B ADSL AFDN AGFG2 AGK AGPAT4 AGRP AGXT2 AHNAK AIM2 AK5 AKAP11 AKR1B1 AKR1C3 AKR1D1 ALDH1A1 ALDH2 ALDH7A1 ALG9 ALOX15 ALPK1 ALPL ALS2CL AMD1 ANG ANKRD28 ANKRD55 ANKS6 ANO9 ANP32B ANTXR2 ANXA1 ANXA2 ANXA4 AP1M2 AP2S1 APBA2 APCDD1 APLP2 APOBEC3A APOBEC3H APOL2 APOL3 AQP8 ARAP3 ARCN1 ARFGEF3 ARHGAP17 ARHGAP20 ARHGAP26 ARHGAP27 ARHGAP31 ARHGEF16 ARHGEF40 ARK2C ARL17A ARL17B ARL2 ARL5B ARMH1 ASCL5 ASGR2 ASPDH ATF4 ATF6 ATF7IP ATG5 ATP2B1 ATP2B4 ATP5MG ATP6V0D1 ATP6V1G1 ATP6V1G3 ATXN2 ATXN3 AXIN2 B3GALT2 B4GALNT4 B4GALT4 B4GALT6 BACH2 BAD BAG3 BAIAP3 BANK1 BATF2 BAZ1A BCL11A BCL11B BCL2 BCL2L15 BDH2 BHLHE40 BIRC3 BIVM BLK BLNK BRAP BTLA BTN3A1 BTN3A3 C10orf71 C11orf52 C12orf75 C16orf82 C16orf86 C16orf95 C17orf58 C19orf38 C1QB C1QTNF2 C1orf141 C1orf198 C1orf53 C3orf80 C4orf54 CAB39 CACNA1E CACNA1I CACNA1S CALHM2 CALHM6 CALU CAMKK2 CAMSAP2 CAPSL CARF CARMIL2 CARNS1 CASC3 CASP1 CASP4 CASP5 CASQ2 CATSPER1 CATSPERZ CAVIN2 CBFB CBL CBX7 CCDC102B CCDC122 CCDC85C CCDC88B CCN3 CCND2 CCNJL CCNL1 CCNT2 CCR1 CCR2 CCR3 CCR6 CCR7 CD101 CD14 CD151 CD1C CD22 CD226 CD274 CD28 CD38 CD4 CD40 CD46 CD5 CD58 CD6 CD69 CD7 CD72 CD74 CD79A CD79B CD83 CD8A CD99 CDC14A CDC27 CDC37 CDC42BPB CDCA7 CDCA7L CDH1 CDHR5 CDK12 CDK20 CDKN1A CDR2 CEND1 CENPE CENPO CENPT CEP41 CEP43 CES4A CFAP45 CFAP68 CFAP91 CFH CFL2 CHCHD7 CHD1 CHID1 CHN1 CHSY1 CISD2 CKB CLC CLEC16A CLEC1B CLIC3 CLINT1 CLMB CNN3 CNTNAP3 COBLL1 COCH COL9A2 COLQ COMMD4 CORO1C CORO2A COX17 COX4I1 COX6B1 CPPED1 CPSF2 CPVL CR2 CRACDL CRACR2B CREB3L2 CREB5 CRHR1 CRIP1 CRP CRYBG1 CSF3 CSRNP1 CST7 CTCF CTDSPL CTLA4 CTPS2 CTRL CTSA CTSV CTTN CUEDC1 CXCL10 CXCL9 CXCR5 CXXC4 CXXC5 CYB561 CYB5A CYFIP2 CYP1B1 CYP20A1 CYP2S1 CYRIB DACT1 DACT2 DAPP1 DAZL DBF4B DCAF5 DCAKD DDIT4 DDIT4L DDX25 DDX28 DDX59 DDX6 DEAF1 DELE1 DENND1B DENND2D DEXI DGKI DHRS13 DHRS3 DHRS9 DHX34 DIPK1B DIXDC1 DLEU7 DMXL2 DNAH11 DNAH17 DNAJB14 DNAJB5 DNAJC15 DNAJC21 DNAJC27 DNAJC4 DNAJC5 DNM3 DNMT3A DNPH1 DOCK10 DOCK9 DOK6 DPEP2 DPEP2NB DPEP3 DPH3 DPP4 DPYD DPYSL2 DPYSL4 DRD4 DSTN DTHD1 DTNB DTX3 DUS2 DUSP18 DUSP22 DUSP23 DUSP8 DYNC1LI1 DYNC2I2 DYNLT5 DYRK1B DYSF E2F4 EAF2 EBF1 EBNA1BP2 EBPL ECHDC2 ECT2 EDAR EDC4 EEIG2 EFHC1 EFTUD2 EGF EHD1 EIF1 EIF2S1 ELMO1 ELMO3 ELOVL4 EMC10 EMC8 EMCN EMP1 EMP3 ENDOD1 ENKD1 ENOX1 EOMES EPB41L3 EPDR1 EPG5 EPHA1 EPHA4 EPHX2 EPS8L2 EPSTI1 ERBB2 ERCC4 ERP27 ESRP2 ESRRA ETS1 ETV7 EXD2 EXOC3L4 EXOC6 EZR F12 FAAP20 FABP6 FAM117B FAM171A1 FAM174A FAM177A1 FAM177B FAM216A FAM241B FAM53B FAR2 FAU FBLN5 FBLN7 FBXL20 FCER1A FCER2 FCGR1A FCGR2B FCN1 FCRL1 FCRL2 FCRL3 FCRL4 FCRL5 FCRLA FDX1 FDX2 FDXACB1 FERMT3 FEZ1 FGF1 FHIT FHOD1 FIP1L1 FKBP2 FLI1 FLNC FLOT2 FMNL1 FNDC9 FOS FOSB FOXC2 FOXE1 FOXF1 FOXL1 FOXP3 FOXRED1 FRAT1 FRMPD3 FUZ FXYD6 FYB1 FZD2 GAB3 GABARAPL1 GABBR2 GABRA1 GABRA6 GABRB2 GADD45A GADD45B GALC GALK1 GALNT12 GARIN1A GARIN1B GAS7 GAST GATD1 GBP1 GBP2 GBP5 GFM1 GFOD2 GFRA2 GGA2 GGT5 GHRL GID4 GIMAP5 GJC1 GLB1L2 GLS GLS2 GNG12 GNG7 GNLY GNPDA1 GOLGA5 GOSR2 GP1BA GP9 GPR137 GPR141 GPR162 GPR25 GPR31 GPR39 GPR65 GPRASP1 GRAMD1C GRB10 GRB7 GRINA GRN GRPEL2 GSAP GSDMA GSDMB GSDMC GSDMD GSK3B GSN GSPT1 GSTCD GSTP1 GTF3C1 GTPBP1 GZMA GZMB GZMH GZMK H2AZ1 HAPLN3 HAS3 HCAR3 HEMGN HERC5 HES5 HEXIM2 HGD HIBCH HIGD1B HILPDA HIPK2 HIPK3 HKDC1 HOPX HOXB2 HOXB7 HRAS HRK HS3ST1 HS3ST4 HSD11B2 HVCN1 IARS1 ICA1L ICAM1 ICAM2 ICAM3 ICAM4 ICAM5 ICOS ID2 IDO1 IDS IFI35 IFI44 IFI44L IFI6 IFIT1 IFIT2 IFNGR1 IFNLR1 IFT38 IFT46 IFT80 IGFBP3 IGFBP4 IGFN1 IGSF3 IKZF3 IL11RA IL12A IL12B IL12RB2 IL15RA IL18BP IL18R1 IL18RAP IL1B IL1RAP IL20RA IL21R IL22RA2 IL23A IL2RB IL4R IL7R IMPDH1 INAVA INKA2 INO80D INPP4B INSIG1 INSL5 IPCEF1 IPO9 IQCJ IQCN IQGAP2 IRAG1 IRAK3 IRF4 IRF5 IRF7 IRF8 ISG15 ISM1 ITGA2B ITGA5 ITGB8 ITK ITM2C ITPR1 JAML JCHAIN JMJD1C JOSD1 JOSD2 JTB JUN JUND KANSL1 KARS1 KATNIP KCNC3 KCNH8 KCNJ1 KCNJ15 KCNK4 KCNN4 KCP KCTD19 KDM2A KDM8 KEAP1 KIAA1549 KIF14 KIF21B KIF25 KIF5C KIRREL1 KIRREL3 KLF4 KLF6 KLHDC8B KLHL14 KLHL3 KLHL5 KLRB1 KLRC1 KMO KMT2A KPNA3 KPNB1 KRAS KRT12 KRT222 KRT23 KRT24 KRT25 KRT26 KRT27 KRT28 KRT31 KRT33B KRT34 KRT37 KRT38 KRTAP4-11 KRTAP4-12 KRTAP4-16 KRTAP4-4 KRTAP4-5 KRTAP4-6 KRTAP4-7 KRTAP4-8 KRTAP4-9 KRTAP5-2 LACC1 LAD1 LAG3 LAMA5 LAMC1 LAP3 LARGE1 LAYN LCAT LCMT1 LCMT2 LCN2 LDB2 LDHB LDLRAP1 LEF1 LGALS1 LGALS3BP LHX9 LIMK2 LIN28B LINC02210-CRHR1 LITAF LMBRD2 LMCD1 LMNA LMNTD2 LMOD1 LMTK2 LOC124904411 LPCAT2 LPGAT1 LRIG1 LRRC36 LRRC37A LRRC37A2 LRRC37A3 LRRC3C LRRC4B LRRC56 LRRFIP1 LRRN3 LSM11 LTBP3 LTBR LXN LY6E LY86 MAB21L3 MACC1 MACF1 MAL MALT1 MAN2A2 MANBA MAP3K14 MAP3K4 MAPK14 MAPKAPK5 MAPRE3 MAPT MATCAP1 MCOLN3 MCTP1 MDFIC ME3 MED1 MED24 MED25 MEF2C MEIS1 MEOX1 METTL2B MFSD1 MGAT3 MGAT5 MIEF1 MIEN1 MINDY1 MKS1 MLKL MMD MMEL1 MMP9 MOB3B MORC2 MORN1 MPP7 MRPL11 MRPL4 MRPL49 MRPL51 MS4A1 MS4A4A MS4A6A MS4A7 MSL1 MSRB2 MTHFSD MTMR10 MTSS1 MTX1 MX1 MXD1 MYB MYBL1 MYBPC2 MYC MYG1 MYL4 MYLIP MYLK MZB1 NAA25 NAALADL1 NANS NAPSA NARS1 NAV1 NBEAL1 NBN NCALD NCAM1 NCAPD2 NDFIP1 NDUFB1 NEK7 NELL2 NET1 NFATC3 NFIX NFKB1 NFKB2 NFKBIA NFKBIE NFKBIZ NHLH2 NHSL2 NIBAN1 NIPAL4 NKAPD1 NKG7 NLRC5 NLRP6 NME8 NMT1 NOD2 NOG NOL4L NOP58 NPTXR NPY4R NR1D1 NR1H2 NR1H3 NR1I2 NR3C2 NR4A2 NR5A2 NRF1 NRG1 NRGN NRN1L NRP2 NSF NSMCE1 NSMCE2 NT5E NTRK1 NUAK1 NUB1 NUMB NUTF2 OAS2 OBSCN ODAD4 ODC1 OLFM4 OLIG3 OPRL1 OPTN OR10J5 OR10T2 OR10Z1 ORMDL3 OSBPL10 OTOF OXER1 OXNAD1 P2RY14 PANK4 PARD6A PARM1 PARP1 PARP14 PARP2 PARP3 PARP9 PATJ PAX5 PBXIP1 PCDH1 PCDH12 PCDHB8 PCDHGC3 PCED1B PDCD1LG2 PDE4A PDE5A PDE9A PDLIM1 PEG10 PERP PF4V1 PFKFB3 PFKM PGAP2 PGAP3 PGS1 PHAF1 PHETA1 PHF11 PHLDA3 PHLDB1 PHOSPHO1 PHRF1 PI3 PIGB PIGU PIH1D2 PIK3R1 PIM3 PKP1 PKP3 PLA2G15 PLAAT3 PLAAT4 PLCB3 PLCG1 PLCH2 PLCL2 PLD1 PLEKHB1 PLEKHG4 PLEKHG6 PLEKHM1 PMEPA1 PMM2 PMP22 PNMT PNOC PNPLA2 PNPLA6 POC5 POGLUT1 POLB POLD1 POLD3 POLE4 POLR1F POMC POPDC1 POPDC2 POPDC3 POU2AF1 POU2AF2 POU2AF3 POU5F1B PPA2 PPP1R14B PPP1R1B PPP2R1B PPP2R3C PPP4R1 PPTC7 PRDM1 PRDM16 PRDX5 PREP PRF1 PRICKLE1 PRKCA PRLR PRM1 PRM2 PRM3 PRMT7 PRORP PRR16 PRSS23 PRSS33 PRXL2B PSKH1 PSMB10 PSMD3 PSME1 PSME2 PTCH1 PTCRA PTDSS2 PTPDC1 PTPN22 PTPN4 PTPRC PTPRK PTPRM PTTG1 PTX3 PUS3 PYGM PYHIN1 RAB11A RAB11FIP5 RAB20 RAB27B RAB34 RABAC1 RABGAP1L RAD51B RALGAPA1 RALGDS RALGPS2 RAMACL RANBP10 RAP2A RAPGEF2 RAPGEF5 RAPGEFL1 RAPH1 RARB RARRES1 RASGRF2 RASSF4 RASSF7 RBBP6 RBBP8 RBM28 RCAN3 RDX RELB RELL1 RER1 RFTN1 RGL4 RGMB RGS2 RGS9 RHOB RHOBTB3 RILPL1 RIN3 RIPK2 RIPOR1 RIPOR2 RMDN3 RMI2 RNASEH2B RNASET2 RNF14 RNF141 RNF144A RNF145 RNF214 RNGTT RNH1 RPL3 RPRML RPS19BP1 RPS6KA2 RPS6KA4 RPUSD4 RRM1 RRM2 RRP12 RSAD2 RSBN1 RSL1D1 RTP5 RTTN RUBCNL S100A10 S100A4 S100B SACK1F SAMD9L SASH1 SAT2 SCARF1 SCHIP1 SCNN1A SCPEP1 SCT SDHD SECTM1 SEL1L3 SERBP1 SERPINE2 SERPING1 SERTAD2 SETBP1 SFMBT1 SFTPD SGK1 SGSM3 SH2B3 SH2D1B SH2D2A SH3GLB1 SH3RF2 SHMT2 SHTN1 SIGLEC16 SIGLEC6 SIRAL1 SIRT3 SKP2 SLAMF1 SLC12A4 SLC16A10 SLC16A8 SLC18B1 SLC1A3 SLC20A1 SLC22A15 SLC22A17 SLC24A4 SLC25A22 SLC25A4 SLC2A9 SLC31A2 SLC35D1 SLC35D3 SLC39A8 SLC44A2 SLC66A2 SLC7A1 SLC7A6 SLC7A6OS SLC9A5 SLC9B1 SLC9B2 SLCO4C1 SLU7 SMAD5 SMARCD3 SMARCE1 SMC4 SMKR1 SMO SMOC2 SMPD3 SNN SNX2 SNX6 SOCS1 SORCS3 SORT1 SOX8 SP8 SPARC SPART SPATA32 SPATS2L SPEF2 SPIB SPINK2 SPPL2C SPRY1 SPRY4 SQLE SQSTM1 SRBD1 SRC SRP54 SRPRA SSPN ST14 ST3GAL4 ST8SIA4 STAC2 STAP1 STARD3 STAT1 STAT4 STH STN1 STRBP STRIP2 STX1B STXBP5 SUCLA2 SULF2 SUMF1 SUSD3 SWAP70 SYNE2 SYNGR1 SYT17 TAB1 TAGAP TAGLN2 TALDO1 TAMALIN TANGO6 TAPBPL TAS2R3 TAS2R4 TBC1D2 TBC1D2B TBC1D31 TBC1D4 TBC1D9 TCAP TCEA3 TCEAL1 TCF3 TCF4 TCL1A TCL1B TCP11L2 TCTN1 TEDC1 TESPA1 TET2 TEX12 TEX48 TEX53 TGFBR3 THAP11 THBS3 THG1L TIMELESS TIMM10 TIMM8B TIMMDC1 TIPARP TIRAP TLR6 TM7SF2 TM9SF4 TMA7B TMED1 TMEM106B TMEM11 TMEM116 TMEM131L TMEM163 TMEM186 TMEM196 TMEM200A TMEM204 TMEM205 TMEM229B TMEM268 TMEM273 TMEM39A TMEM43 TMEM51 TMEM71 TMEM80 TMEM9 TMOD1 TMX3 TMX4 TNC TNFAIP2 TNFAIP3 TNFRSF13B TNFRSF13C TNFRSF14 TNFRSF17 TNFRSF1A TNFRSF25 TNFRSF4 TNFSF11 TNFSF15 TNFSF4 TNFSF8 TNIP3 TNNI1 TNNT2 TNP2 TNPO3 TNRC6B TOMM40L TOP6BL TOX2 TP53I3 TP53INP2 TPCN1 TPD52 TPPP3 TPR TPRG1L TRADD TRAFD1 TRAK1 TRANK1 TRAPPC4 TRDMT1 TREH TREM1 TREML1 TRIM14 TRIM21 TRIM24 TRIM25 TRIM45 TRIM59 TRIM8 TRIP11 TRMO TRMT112 TRPC1 TSC22D3 TSHZ2 TSNAXIP1 TSPAN13 TSPAN18 TSPAN2 TSPAN33 TSPAN4 TTC1 TTC21A TTC34 TTC39C TTC7A TTF2 TUB TUBA1A TUBB1 TUBB6 TUNAR TXK TXNDC11 TYK2 UBASH3A UBE2A UBE2D3 UBE2E2 UBE2H UBE2L6 UBLCP1 UBN2 UCP2 UNG UPK1B UPP1 USP2 VAMP1 VAMP5 VANGL1 VCAN VCPIP1 VEGFB VIM VPREB3 VPS29 VPS37C VPS9D1 VSIG10 VWDE WARS1 WASHC5 WDFY2 WDFY4 WDR12 WDR19 WEE1 WHRN WIPI1 WNT10A WNT3 WSB2 WWP1 XCL2 XRN1 XRN2 YWHAH YWHAQ ZBED8 ZC3H12C ZC3HAV1 ZC3HAV1L ZCCHC14 ZCCHC7 ZDHHC1 ZDHHC19 ZDHHC23 ZEB2 ZFP36L1 ZFP90 ZFYVE26 ZG16B ZGLP1 ZKSCAN2 ZMAT4 ZMIZ1 ZNF23 ZNF296 ZNF385A ZNF391 ZNF438 ZNF683 ZNF827 ZNHIT2 ZPBP2 ZRANB3

Column: mmc5.xlsx-Suppl_Table_10-Unnamed_3
Caption: Multimedia component 5
Genes (1395): ABCB4 ABCB5 ABCG1 ABI2 ABLIM1 ACAD10 ACAP3 ACBD4 ACD ACKR1 ACMSD ACP5 ACRBP ACTN1 ACVR1 ACYP1 ADAM19 ADAM23 ADAM28 ADAMTS1 ADCY3 ADM ADRA1B ADSL AFDN AGFG2 AGK AGPAT4 AGRP AGXT2 AHNAK AIM2 AK5 AKAP11 AKR1B1 AKR1C3 AKR1D1 ALDH1A1 ALDH2 ALDH7A1 ALG9 ALOX15 ALPK1 ALPL ALS2CL AMD1 ANG ANKRD28 ANKRD55 ANKS6 ANO9 ANP32B ANTXR2 ANXA1 ANXA2 ANXA4 AP1M2 AP2S1 APBA2 APCDD1 APLP2 APOBEC3A APOBEC3H APOL2 APOL3 AQP8 ARAP3 ARCN1 ARFGEF3 ARHGAP17 ARHGAP20 ARHGAP26 ARHGAP27 ARHGAP31 ARHGEF16 ARHGEF40 ARK2C ARL17A ARL17B ARL2 ARL5B ARMH1 ASCL5 ASGR2 ASPDH ATF4 ATF6 ATF7IP ATG5 ATP2B1 ATP2B4 ATP5MG ATP6V0D1 ATP6V1G1 ATP6V1G3 ATXN2 ATXN3 AXIN2 B3GALT2 B4GALNT4 B4GALT4 B4GALT6 BACH2 BAD BAG3 BAIAP3 BANK1 BATF2 BAZ1A BCL11A BCL11B BCL2 BCL2L15 BDH2 BHLHE40 BIRC3 BIVM BLK BLNK BRAP BTLA BTN3A1 BTN3A3 C10orf71 C11orf52 C12orf75 C16orf82 C16orf86 C16orf95 C17orf58 C19orf38 C1QB C1QTNF2 C1orf141 C1orf198 C1orf53 C3orf80 CAB39 CACNA1E CACNA1I CACNA1S CALHM2 CALHM6 CALU CAMKK2 CAMSAP2 CAPSL CARF CARMIL2 CARNS1 CASC3 CASP1 CASP4 CASP5 CASQ2 CATSPER1 CATSPERZ CAVIN2 CBFB CBL CBX7 CCDC102B CCDC122 CCDC85C CCDC88B CCND2 CCNJL CCNL1 CCNT2 CCR1 CCR2 CCR3 CCR6 CCR7 CD101 CD14 CD151 CD1C CD22 CD226 CD274 CD28 CD38 CD4 CD40 CD46 CD5 CD58 CD6 CD69 CD7 CD72 CD74 CD79A CD79B CD83 CD8A CD99 CDC14A CDC27 CDC37 CDC42BPB CDCA7 CDCA7L CDH1 CDHR5 CDK12 CDK20 CDKN1A CDR2 CEND1 CENPE CENPO CENPT CEP41 CEP43 CES4A CFAP45 CFAP68 CFAP91 CFH CFL2 CHCHD7 CHD1 CHID1 CHN1 CHSY1 CHTF8 CISD2 CKB CLC CLEC16A CLEC1B CLIC3 CLINT1 CLMB CNN3 CNTNAP3 COBLL1 COCH COL9A2 COLQ COMMD4 CORO1C CORO2A COX17 COX4I1 COX6B1 CPPED1 CPSF2 CPVL CR2 CRACDL CRACR2B CREB3L2 CREB5 CRHR1 CRIP1 CRP CSF3 CSRNP1 CST7 CTCF CTDSPL CTLA4 CTPS2 CTRL CTSA CTSV CTTN CUEDC1 CXCL10 CXCL9 CXCR5 CXXC4 CXXC5 CYB561 CYB5A CYFIP2 CYP1B1 CYP20A1 CYP2S1 CYRIB DACT1 DACT2 DAPP1 DAZL DBF4B DCAF5 DCAKD DDIT4 DDIT4L DDX25 DDX28 DDX59 DDX6 DEAF1 DELE1 DENND1B DENND2D DEXI DGKI DGKK DHRS13 DHRS3 DHRS9 DHX34 DIPK1B DIXDC1 DLEU7 DMXL2 DNAH11 DNAH17 DNAJB14 DNAJB5 DNAJC15 DNAJC21 DNAJC27 DNAJC4 DNAJC5 DNM3 DNMT3A DNPH1 DOCK10 DOCK9 DOK6 DPEP2 DPEP2NB DPEP3 DPH3 DPP4 DPYD DPYSL2 DPYSL4 DRD4 DSTN DTHD1 DTNB DTX3 DUS2 DUSP18 DUSP22 DUSP23 DUSP8 DYNC1LI1 DYNC2I2 DYNLT5 DYRK1B DYSF E2F4 EAF2 EBF1 EBNA1BP2 EBPL ECHDC2 ECT2 EDAR EDC4 EEIG2 EFHC1 EFTUD2 EGF EHD1 EIF1 EIF2S1 ELMO1 ELMO3 ELOVL4 EMC10 EMC8 EMCN EMP1 EMP3 ENDOD1 ENKD1 ENOX1 EOMES EPB41L3 EPDR1 EPG5 EPHA1 EPHA4 EPHX2 EPOP EPS8L2 EPSTI1 ERBB2 ERCC4 ERP27 ESRP2 ESRRA ETS1 ETV7 EXD2 EXOC3L4 EXOC6 EZR F12 FAAP20 FABP6 FAM117B FAM171A1 FAM174A FAM177A1 FAM177B FAM216A FAM241B FAM53B FAR2 FAU FBLN5 FBLN7 FBXL20 FCER1A FCER2 FCGBP FCGR1A FCGR2B FCN1 FCRL1 FCRL2 FCRL3 FCRL4 FCRL5 FCRLA FDX1 FDX2 FDXACB1 FERMT3 FEZ1 FGF1 FHIT FHOD1 FIP1L1 FKBP2 FLI1 FLNC FLOT2 FMNL1 FNDC9 FOS FOSB FOXC2 FOXE1 FOXF1 FOXL1 FOXP3 FOXRED1 FRAT1 FRMPD3 FUZ FXYD6 FYB1 FZD2 GAB3 GABARAPL1 GABBR2 GABRA1 GABRA6 GABRB2 GADD45A GADD45B GALC GALK1 GALNT12 GARIN1A GARIN1B GAS7 GAST GATD1 GBP1 GBP2 GBP5 GFM1 GFOD2 GFRA2 GGA2 GGT5 GHRL GID4 GIMAP5 GJC1 GLB1L2 GLS GLS2 GNG12 GNG7 GNLY GNPDA1 GOLGA5 GOSR2 GP1BA GP9 GPR137 GPR141 GPR162 GPR25 GPR31 GPR39 GPR65 GPRASP1 GRAMD1C GRB10 GRB7 GRINA GRN GRPEL2 GSAP GSDMA GSDMB GSDMC GSDMD GSK3B GSN GSPT1 GSTCD GSTP1 GTF3C1 GTPBP1 GZMA GZMB GZMH GZMK H2AZ1 HAPLN3 HAS3 HCAR3 HEMGN HERC5 HES5 HEXIM2 HGD HIBCH HIGD1B HILPDA HIPK2 HIPK3 HKDC1 HOPX HOXB2 HOXB7 HRAS HRK HS3ST1 HS3ST4 HSD11B2 HVCN1 IARS1 ICA1L ICAM1 ICAM2 ICAM3 ICAM4 ICAM5 ICOS ID2 IDO1 IDS IFI35 IFI44 IFI44L IFI6 IFIT1 IFIT2 IFNGR1 IFNLR1 IFT38 IFT46 IFT80 IGFBP3 IGFBP4 IGFN1 IGSF3 IKZF3 IL11RA IL12A IL12B IL12RB2 IL15RA IL18BP IL18R1 IL18RAP IL1B IL1RAP IL20RA IL21R IL22RA2 IL23A IL2RB IL4R IL7R IMPDH1 INAVA INKA2 INO80D INPP4B INSIG1 INSL5 IPCEF1 IPO9 IQCJ IQCJ-SCHIP1 IQCN IQGAP2 IRAG1 IRAK3 IRF4 IRF5 IRF7 IRF8 ISG15 ISM1 ITGA2B ITGA5 ITGB8 ITK ITM2C ITPR1 JAML JCHAIN JMJD1C JOSD1 JOSD2 JTB JUN JUND KANSL1 KARS1 KATNIP KCNC3 KCNH8 KCNJ1 KCNJ15 KCNK4 KCNN4 KCP KCTD19 KDM2A KDM8 KEAP1 KIAA1549 KIF14 KIF21B KIF25 KIF5C KIRREL1 KIRREL3 KLF14 KLF4 KLF6 KLHDC8B KLHL14 KLHL3 KLHL5 KLRB1 KLRC1 KMO KMT2A KPNA3 KPNB1 KRAS KRT12 KRT222 KRT23 KRT24 KRT25 KRT26 KRT27 KRT28 KRT31 KRT33B KRT34 KRT37 KRT38 KRTAP4-11 KRTAP4-12 KRTAP4-16 KRTAP4-4 KRTAP4-5 KRTAP4-6 KRTAP4-7 KRTAP4-8 KRTAP4-9 KRTAP5-2 LACC1 LAD1 LAG3 LAMA5 LAMC1 LAP3 LARGE1 LAYN LCAT LCMT1 LCMT2 LCN2 LDB2 LDHB LDLRAP1 LEF1 LGALS1 LGALS3BP LHX9 LIMK2 LIN28B LITAF LMBRD2 LMCD1 LMNA LMNTD2 LMOD1 LMTK2 LPCAT2 LPGAT1 LRIG1 LRRC36 LRRC37A LRRC37A2 LRRC37A3 LRRC3C LRRC4B LRRC56 LRRFIP1 LRRN3 LSM11 LTBP3 LTBR LXN LY6E LY86 MAB21L3 MACC1 MACF1 MAL MALT1 MAN2A2 MANBA MAP3K14 MAP3K4 MAPK14 MAPKAPK5 MAPRE3 MAPT MATCAP1 MCOLN3 MCTP1 MDFIC ME3 MED1 MED24 MED25 MEF2C MEIS1 MEOX1 METTL2B MFSD1 MGAT3 MGAT5 MIEF1 MIEN1 MINDY1 MKS1 MLKL MMD MMEL1 MMP23B MMP28 MMP9 MOB3B MORC2 MORN1 MPP7 MRPL11 MRPL4 MRPL49 MRPL51 MS4A1 MS4A4A MS4A6A MS4A7 MSL1 MSRB2 MTHFSD MTMR10 MTSS1 MTX1 MX1 MXD1 MYB MYBL1 MYBPC2 MYC MYG1 MYL4 MYLIP MYLK MZB1 NAA25 NAALADL1 NANS NAPSA NARS1 NAV1 NBEAL1 NBL1 NBN NCALD NCAM1 NCAPD2 NDFIP1 NDUFB1 NEK7 NELL2 NET1 NFATC3 NFIX NFKB1 NFKB2 NFKBIA NFKBIE NFKBIZ NHLH2 NHSL2 NIBAN1 NIPAL4 NKAPD1 NKG7 NLRC5 NLRP6 NME8 NMT1 NOD2 NOG NOL4L NOP58 NPBWR1 NPTXR NPY4R NR1D1 NR1H2 NR1H3 NR1I2 NR3C2 NR4A2 NR5A2 NRF1 NRG1 NRGN NRN1L NRP2 NSF NSMCE1 NSMCE2 NT5E NTRK1 NUAK1 NUB1 NUMB NUTF2 OAS2 OBSCN ODAD4 ODC1 OLFM4 OLIG3 OPRL1 OPTN OR10J5 OR10T2 OR10Z1 ORMDL3 OSBPL10 OTOF OXER1 OXNAD1 P2RY14 PANK4 PARD6A PARM1 PARP1 PARP14 PARP2 PARP3 PARP9 PATJ PAX5 PBXIP1 PCDH1 PCDH12 PCDHB8 PCDHGC3 PCED1B PDCD1LG2 PDE4A PDE5A PDE9A PDLIM1 PEG10 PERP PF4V1 PFKFB3 PFKM PGAP2 PGAP3 PGS1 PHAF1 PHETA1 PHF11 PHLDA3 PHLDB1 PHOSPHO1 PHRF1 PI3 PIGB PIGU PIH1D2 PIK3R1 PIM3 PKP1 PKP3 PLA2G15 PLAAT3 PLAAT4 PLCB3 PLCG1 PLCH2 PLCL2 PLD1 PLEKHB1 PLEKHG4 PLEKHG6 PLEKHM1 PMEPA1 PMM2 PMP22 PNMT PNOC PNPLA2 PNPLA6 POC5 POGLUT1 POLB POLD1 POLD3 POLE4 POLR1F POMC POPDC1 POPDC2 POPDC3 POU2AF1 POU2AF2 POU2AF3 POU5F1B PPA2 PPP1R14B PPP1R1B PPP2R1B PPP2R3C PPP4R1 PPTC7 PRAG1 PRDM1 PRDM16 PRDX5 PREP PRF1 PRICKLE1 PRKCA PRLR PRM1 PRM2 PRM3 PRMT7 PRORP PRR16 PRSS23 PRSS33 PRXL2B PSKH1 PSMB10 PSMB3 PSMD3 PSME1 PSME2 PTCH1 PTCRA PTDSS2 PTPDC1 PTPN22 PTPN4 PTPRC PTPRK PTPRM PTTG1 PTX3 PUS3 PYGM PYHIN1 RAB11A RAB11FIP5 RAB20 RAB27B RAB34 RABAC1 RABGAP1L RAD51B RALGAPA1 RALGDS RALGPS2 RAMACL RANBP10 RAP2A RAPGEF2 RAPGEF5 RAPGEFL1 RAPH1 RARB RARRES1 RASGRF2 RASSF4 RASSF5 RASSF7 RBBP6 RBBP8 RBM28 RCAN3 RDX RELB RELL1 RER1 RFTN1 RGL4 RGMB RGS2 RGS9 RHOB RHOBTB3 RILPL1 RIN3 RIPK2 RIPOR1 RIPOR2 RMDN3 RMI2 RNASEH2B RNASET2 RNF14 RNF141 RNF144A RNF145 RNF214 RNGTT RNH1 RPL3 RPRML RPS19BP1 RPS6KA2 RPS6KA4 RPUSD4 RRM1 RRM2 RRP12 RSAD2 RSBN1 RSL1D1 RTTN RUBCNL S100A10 S100A4 S100B SACK1F SAMD9L SASH1 SAT2 SCARF1 SCHIP1 SCNN1A SCPEP1 SCT SDHD SECTM1 SEL1L3 SERBP1 SERPINE2 SERPING1 SERTAD2 SETBP1 SFMBT1 SFTPD SGK1 SGSM3 SH2B3 SH2D1B SH2D2A SH3GLB1 SH3RF2 SHMT2 SHTN1 SIGLEC16 SIGLEC6 SIRAL1 SIRT3 SKP2 SLAMF1 SLC12A4 SLC16A10 SLC16A8 SLC18B1 SLC1A3 SLC20A1 SLC22A15 SLC22A17 SLC24A4 SLC25A22 SLC25A4 SLC2A9 SLC31A2 SLC35D1 SLC35D3 SLC39A8 SLC44A2 SLC66A2 SLC7A1 SLC7A6 SLC7A6OS SLC9A5 SLC9B1 SLC9B2 SLCO4C1 SLU7 SMAD5 SMARCD3 SMARCE1 SMC4 SMKR1 SMO SMOC2 SMPD3 SNN SNX2 SNX6 SOCS1 SORCS3 SORT1 SOX8 SP8 SPARC SPART SPATA32 SPATS2L SPEF2 SPIB SPINK2 SPON1 SPPL2C SPRY1 SPRY4 SQLE SQSTM1 SRBD1 SRC SRP54 SRPRA SSPN SSTR3 ST14 ST3GAL4 ST8SIA4 STAC2 STAP1 STARD3 STAT1 STAT4 STH STN1 STRBP STRIP2 STX1B STXBP5 SUCLA2 SULF2 SUMF1 SUSD3 SWAP70 SYNE2 SYNGR1 SYT17 TAB1 TAGAP TAGLN2 TALDO1 TAMALIN TANGO6 TAPBPL TAS2R3 TAS2R4 TBC1D2 TBC1D2B TBC1D31 TBC1D4 TBC1D9 TCAP TCEA3 TCEAL1 TCF3 TCF4 TCL1A TCL1B TCP11L2 TCTN1 TEDC1 TESPA1 TET2 TEX12 TGFBR3 THAP11 THBS3 THG1L TIMELESS TIMM10 TIMM8B TIMMDC1 TIPARP TIRAP TLR6 TM7SF2 TM9SF4 TMED1 TMEM106B TMEM11 TMEM116 TMEM131L TMEM163 TMEM186 TMEM196 TMEM200A TMEM204 TMEM205 TMEM229B TMEM268 TMEM273 TMEM39A TMEM43 TMEM51 TMEM71 TMEM80 TMEM9 TMOD1 TMX3 TMX4 TNC TNFAIP2 TNFAIP3 TNFRSF13B TNFRSF13C TNFRSF14 TNFRSF17 TNFRSF1A TNFRSF25 TNFRSF4 TNFSF11 TNFSF15 TNFSF4 TNFSF8 TNIP3 TNNI1 TNNT2 TNP2 TNPO3 TNRC6B TOMM40L TOP6BL TOX2 TP53I3 TP53INP2 TPCN1 TPD52 TPPP3 TPR TPRG1L TRADD TRAFD1 TRAK1 TRANK1 TRAPPC4 TRDMT1 TREH TREM1 TREML1 TRIM14 TRIM21 TRIM24 TRIM25 TRIM45 TRIM59 TRIM8 TRIP11 TRMO TRMT112 TRPC1 TSC22D3 TSHZ2 TSNAXIP1 TSPAN13 TSPAN18 TSPAN2 TSPAN33 TSPAN4 TTC1 TTC21A TTC34 TTC39C TTC7A TTF2 TUB TUBA1A TUBB1 TUBB6 TUNAR TXK TXNDC11 TYK2 UBASH3A UBE2A UBE2D3 UBE2E2 UBE2H UBE2L6 UBLCP1 UBN2 UCP2 UNG UPK1B UPP1 USP2 VAMP1 VAMP5 VANGL1 VCAN VCPIP1 VEGFB VIM VPREB3 VPS29 VPS37C VPS9D1 VSIG10 VWDE WARS1 WASHC5 WDFY2 WDFY4 WDR12 WDR19 WEE1 WHRN WIPI1 WNT10A WNT3 WSB2 WWP1 XCL2 XRN1 XRN2 YWHAH YWHAQ ZBED8 ZC3H12C ZC3HAV1 ZC3HAV1L ZCCHC14 ZCCHC7 ZDHHC1 ZDHHC19 ZDHHC23 ZEB2 ZFP36L1 ZFP90 ZFYVE26 ZG16B ZGLP1 ZKSCAN2 ZMAT4 ZMIZ1 ZNF23 ZNF296 ZNF385A ZNF391 ZNF438 ZNF683 ZNF827 ZNHIT2 ZPBP2 ZRANB3

Column: mmc5.xlsx-Suppl_Table_10-Unnamed_10
Caption: Multimedia component 5
Genes (1400): ABCB4 ABCB5 ABCG1 ABI2 ABLIM1 ACAD10 ACAP3 ACBD4 ACD ACKR1 ACMSD ACP5 ACRBP ACTN1 ACVR1 ACYP1 ADAM19 ADAM23 ADAM28 ADAMTS1 ADCY3 ADM ADRA1B ADSL AFDN AGFG2 AGK AGPAT4 AGRP AGXT2 AHNAK AIM2 AK5 AKAP11 AKR1B1 AKR1C3 AKR1D1 ALDH1A1 ALDH2 ALDH7A1 ALG9 ALOX15 ALPK1 ALPL ALS2CL AMD1 ANG ANKRD28 ANKRD55 ANKS6 ANO9 ANP32B ANTXR2 ANXA1 ANXA2 ANXA4 AP1M2 AP2S1 APBA2 APCDD1 APLP2 APOBEC3A APOBEC3H APOL2 APOL3 AQP8 ARAP3 ARCN1 ARFGEF3 ARHGAP17 ARHGAP20 ARHGAP26 ARHGAP27 ARHGAP31 ARHGEF16 ARHGEF40 ARK2C ARL17A ARL17B ARL2 ARL5B ARMH1 ASCL5 ASGR2 ASPDH ATF4 ATF6 ATF7IP ATG5 ATP2B1 ATP2B4 ATP5MG ATP6V0D1 ATP6V1G1 ATP6V1G3 ATXN2 ATXN3 AXIN2 B3GALT2 B4GALNT4 B4GALT4 B4GALT6 BACH2 BAD BAG3 BAIAP3 BANK1 BATF2 BAZ1A BCL11A BCL11B BCL2 BCL2L15 BDH2 BHLHE40 BIRC3 BIVM BLK BLNK BRAP BTLA BTN3A1 BTN3A3 C10orf71 C11orf52 C12orf75 C16orf82 C16orf86 C16orf95 C17orf58 C19orf38 C1QB C1QTNF2 C1orf141 C1orf198 C1orf53 C3orf80 C4orf54 CAB39 CACNA1E CACNA1I CACNA1S CALHM2 CALHM6 CALU CAMKK2 CAMSAP2 CAPSL CARF CARMIL2 CARNS1 CASC3 CASP1 CASP4 CASP5 CASQ2 CATSPER1 CATSPERZ CAVIN2 CBFB CBL CBX7 CCDC102B CCDC122 CCDC85C CCDC88B CCND2 CCNJL CCNL1 CCNT2 CCR1 CCR2 CCR3 CCR6 CCR7 CD101 CD14 CD151 CD1C CD22 CD226 CD274 CD28 CD38 CD4 CD40 CD46 CD5 CD58 CD6 CD69 CD7 CD72 CD74 CD79A CD79B CD83 CD8A CD99 CDC14A CDC27 CDC37 CDC42BPB CDCA7 CDCA7L CDH1 CDHR5 CDK12 CDK20 CDKN1A CDR2 CEND1 CENPE CENPO CENPT CEP41 CEP43 CES4A CFAP45 CFAP68 CFAP91 CFH CFL2 CHCHD7 CHD1 CHID1 CHN1 CHSY1 CHTF8 CISD2 CKB CLC CLEC16A CLEC1B CLIC3 CLINT1 CLMB CNN3 CNTNAP3 COBLL1 COCH COL9A2 COLQ COMMD4 CORO1C CORO2A COX17 COX4I1 COX6B1 CPPED1 CPSF2 CPVL CR2 CRACDL CRACR2B CREB3L2 CREB5 CRHR1 CRIP1 CRP CSF3 CSRNP1 CST7 CTCF CTDSPL CTLA4 CTPS2 CTRL CTSA CTSV CTTN CUEDC1 CXCL10 CXCL9 CXCR5 CXXC4 CXXC5 CYB561 CYB5A CYFIP2 CYP1B1 CYP20A1 CYP2S1 CYRIB DACT1 DACT2 DAPP1 DAZL DBF4B DCAF5 DCAKD DDIT4 DDIT4L DDX25 DDX28 DDX59 DDX6 DEAF1 DELE1 DENND1B DENND2D DEXI DGKI DGKK DHRS13 DHRS3 DHRS9 DHX34 DIPK1B DIXDC1 DLEU7 DMXL2 DNAH11 DNAH17 DNAJB14 DNAJB5 DNAJC15 DNAJC21 DNAJC27 DNAJC4 DNAJC5 DNM3 DNMT3A DNPH1 DOCK10 DOCK9 DOK6 DPEP2 DPEP2NB DPEP3 DPH3 DPP4 DPYD DPYSL2 DPYSL4 DRD4 DSTN DTHD1 DTNB DTX3 DUS2 DUSP18 DUSP22 DUSP23 DUSP8 DYNC1LI1 DYNC2I2 DYNLT5 DYRK1B DYSF E2F4 EAF2 EBF1 EBNA1BP2 EBPL ECHDC2 ECT2 EDAR EDC4 EEIG2 EFHC1 EFTUD2 EGF EHD1 EIF1 EIF2S1 ELMO1 ELMO3 ELOVL4 EMC10 EMC8 EMCN EMP1 EMP3 ENDOD1 ENKD1 ENOX1 EOMES EPB41L3 EPDR1 EPG5 EPHA1 EPHA4 EPHX2 EPOP EPS8L2 EPSTI1 ERBB2 ERCC4 ERP27 ESRP2 ESRRA ETS1 ETV7 EXD2 EXOC3L4 EXOC6 EZR F12 FAAP20 FABP6 FAM117B FAM171A1 FAM174A FAM177A1 FAM177B FAM216A FAM241B FAM53B FAR2 FAU FBLN5 FBLN7 FBXL20 FCER1A FCER2 FCGBP FCGR1A FCGR2B FCN1 FCRL1 FCRL2 FCRL3 FCRL4 FCRL5 FCRLA FDX1 FDX2 FDXACB1 FERMT3 FEZ1 FGF1 FHIT FHOD1 FIP1L1 FKBP2 FLI1 FLNC FLOT2 FMNL1 FNDC3A FNDC9 FOS FOSB FOXC2 FOXE1 FOXF1 FOXL1 FOXP3 FOXRED1 FRAT1 FRMPD3 FUZ FXYD6 FYB1 FZD2 GAB3 GABARAPL1 GABBR2 GABRA1 GABRA6 GABRB2 GADD45A GADD45B GALC GALK1 GALNT12 GARIN1A GARIN1B GAS7 GAST GATD1 GBP1 GBP2 GBP5 GFM1 GFOD2 GFRA2 GGA2 GGT5 GHRL GID4 GIMAP5 GJC1 GLB1L2 GLS GLS2 GNG12 GNG7 GNLY GNPDA1 GOLGA5 GOSR2 GP1BA GP9 GPR137 GPR141 GPR162 GPR25 GPR31 GPR39 GPR65 GPRASP1 GRAMD1C GRB10 GRB7 GRINA GRN GRPEL2 GSAP GSDMA GSDMB GSDMC GSDMD GSK3B GSN GSPT1 GSTCD GSTP1 GTF3C1 GTPBP1 GZMA GZMB GZMH GZMK H2AZ1 HAPLN3 HAS3 HCAR3 HEMGN HERC5 HES5 HEXIM2 HGD HIBCH HIGD1B HILPDA HIPK2 HIPK3 HKDC1 HOPX HOXB2 HOXB7 HRAS HRK HS3ST1 HS3ST4 HSD11B2 HVCN1 IARS1 ICA1L ICAM1 ICAM2 ICAM3 ICAM4 ICAM5 ICOS ID2 IDO1 IDS IFI35 IFI44 IFI44L IFI6 IFIT1 IFIT2 IFNGR1 IFNLR1 IFT38 IFT46 IFT80 IGFBP3 IGFBP4 IGFN1 IGSF3 IKZF3 IL11RA IL12A IL12B IL12RB2 IL15RA IL18BP IL18R1 IL18RAP IL1B IL1RAP IL20RA IL21R IL22RA2 IL23A IL2RB IL4R IL7R IMPDH1 INAVA INKA2 INO80D INPP4B INSIG1 INSL5 IPCEF1 IPO9 IQCJ IQCJ-SCHIP1 IQCN IQGAP2 IRAG1 IRAK3 IRF4 IRF5 IRF7 IRF8 ISG15 ISM1 ITGA2B ITGA5 ITGB8 ITK ITM2C ITPR1 JAML JCHAIN JMJD1C JOSD1 JOSD2 JTB JUN JUND KANSL1 KARS1 KATNIP KCNC3 KCNH8 KCNJ1 KCNJ15 KCNK4 KCNN4 KCP KCTD19 KDM2A KDM8 KEAP1 KIAA1549 KIF14 KIF21B KIF25 KIF5C KIRREL1 KIRREL3 KLF14 KLF4 KLF6 KLHDC8B KLHL14 KLHL3 KLHL5 KLRB1 KLRC1 KMO KMT2A KPNA3 KPNB1 KRAS KRT12 KRT222 KRT23 KRT24 KRT25 KRT26 KRT27 KRT28 KRT31 KRT33B KRT34 KRT37 KRT38 KRTAP4-11 KRTAP4-12 KRTAP4-16 KRTAP4-4 KRTAP4-5 KRTAP4-6 KRTAP4-7 KRTAP4-8 KRTAP4-9 KRTAP5-2 LACC1 LAD1 LAG3 LAMA5 LAMC1 LAP3 LARGE1 LAYN LCAT LCMT1 LCMT2 LCN2 LDB2 LDHB LDLRAP1 LEF1 LGALS1 LGALS3BP LHX9 LIMK2 LIN28B LINC02210-CRHR1 LITAF LMBRD2 LMCD1 LMNA LMNTD2 LMOD1 LMTK2 LPCAT2 LPGAT1 LRIG1 LRRC36 LRRC37A LRRC37A2 LRRC37A3 LRRC3C LRRC4B LRRC56 LRRFIP1 LRRN3 LSM11 LTBP3 LTBR LXN LY6E LY86 MAB21L3 MACC1 MACF1 MAL MALT1 MAN2A2 MANBA MAP3K14 MAP3K4 MAPK14 MAPKAPK5 MAPRE3 MAPT MATCAP1 MCOLN3 MCTP1 MDFIC ME3 MED1 MED24 MED25 MEF2C MEIS1 MEOX1 METTL2B MFSD1 MGAT3 MGAT5 MIEF1 MIEN1 MINDY1 MKS1 MLKL MMD MMEL1 MMP23B MMP28 MMP9 MOB3B MORC2 MORN1 MPP7 MRPL11 MRPL4 MRPL49 MRPL51 MS4A1 MS4A4A MS4A6A MS4A7 MSL1 MSRB2 MTHFSD MTMR10 MTSS1 MTX1 MX1 MXD1 MYB MYBL1 MYBPC2 MYC MYG1 MYL4 MYLIP MYLK MZB1 NAA25 NAALADL1 NANS NAPSA NARS1 NAV1 NBEAL1 NBL1 NBN NCALD NCAM1 NCAPD2 NDFIP1 NDUFB1 NEK7 NELL2 NET1 NFATC3 NFIX NFKB1 NFKB2 NFKBIA NFKBIE NFKBIZ NHLH2 NHSL2 NIBAN1 NIPAL4 NKAPD1 NKG7 NLRC5 NLRP6 NME8 NMT1 NOD2 NOG NOL4L NOP58 NPBWR1 NPTXR NPY4R NR1D1 NR1H2 NR1H3 NR1I2 NR3C2 NR4A2 NR5A2 NRF1 NRG1 NRGN NRN1L NRP2 NSF NSMCE1 NSMCE2 NT5E NTRK1 NUAK1 NUB1 NUMB NUTF2 OAS2 OBSCN ODAD4 ODC1 OLFM4 OLIG3 OPRL1 OPTN OR10J5 OR10T2 OR10Z1 ORMDL3 OSBPL10 OTOF OXER1 OXNAD1 P2RY14 PANK4 PARD6A PARM1 PARP1 PARP14 PARP2 PARP3 PARP9 PATJ PAX5 PBXIP1 PCDH1 PCDH12 PCDHB8 PCDHGC3 PCED1B PDCD1LG2 PDE4A PDE5A PDE9A PDLIM1 PEG10 PERP PF4V1 PFKFB3 PFKM PGAP2 PGAP3 PGS1 PHAF1 PHETA1 PHF11 PHLDA3 PHLDB1 PHOSPHO1 PHRF1 PI3 PIGB PIGU PIH1D2 PIK3R1 PIM3 PKP1 PKP3 PLA2G15 PLAAT3 PLAAT4 PLCB3 PLCG1 PLCH2 PLCL2 PLD1 PLEKHB1 PLEKHG4 PLEKHG6 PLEKHM1 PMEPA1 PMM2 PMP22 PNMT PNOC PNPLA2 PNPLA6 POC5 POGLUT1 POLB POLD1 POLD3 POLE4 POLR1F POMC POPDC1 POPDC2 POPDC3 POU2AF1 POU2AF2 POU2AF3 POU5F1B PPA2 PPP1R14B PPP1R1B PPP2R1B PPP2R3C PPP4R1 PPTC7 PRAG1 PRDM1 PRDM16 PRDX5 PREP PRF1 PRICKLE1 PRKCA PRLR PRM1 PRM2 PRM3 PRMT7 PRORP PRR16 PRSS23 PRSS33 PRXL2B PSKH1 PSMB10 PSMB3 PSMD3 PSME1 PSME2 PTCH1 PTCRA PTDSS2 PTPDC1 PTPN22 PTPN4 PTPRC PTPRK PTPRM PTTG1 PTX3 PUS3 PYGM PYHIN1 RAB11A RAB11FIP5 RAB20 RAB27B RAB34 RABAC1 RABGAP1L RAD51B RALGAPA1 RALGDS RALGPS2 RAMACL RANBP10 RAP2A RAPGEF2 RAPGEF5 RAPGEFL1 RAPH1 RARB RARRES1 RASGRF2 RASSF4 RASSF5 RASSF7 RBBP6 RBBP8 RBM28 RCAN3 RDX RELB RELL1 RER1 RFTN1 RGL4 RGMB RGS2 RGS9 RHOB RHOBTB3 RILPL1 RIN3 RIPK2 RIPOR1 RIPOR2 RMDN3 RMI2 RNASEH2B RNASET2 RNF14 RNF141 RNF144A RNF145 RNF214 RNGTT RNH1 RPL3 RPRML RPS19BP1 RPS6KA2 RPS6KA4 RPUSD4 RRM1 RRM2 RRP12 RSAD2 RSBN1 RSL1D1 RTTN RUBCNL S100A10 S100A4 S100B SACK1F SAMD9L SASH1 SAT2 SCARF1 SCHIP1 SCNN1A SCPEP1 SCT SDHD SECTM1 SEL1L3 SERBP1 SERPINE2 SERPING1 SERTAD2 SETBP1 SFMBT1 SFTPD SGK1 SGSM3 SH2B3 SH2D1B SH2D2A SH3GLB1 SH3RF2 SHMT2 SHTN1 SIGLEC16 SIGLEC6 SIRAL1 SIRT3 SKP2 SLAMF1 SLC12A4 SLC16A10 SLC16A8 SLC18B1 SLC1A3 SLC20A1 SLC22A15 SLC22A17 SLC24A4 SLC25A22 SLC25A4 SLC2A9 SLC31A2 SLC35D1 SLC35D3 SLC39A8 SLC44A2 SLC66A2 SLC7A1 SLC7A6 SLC7A6OS SLC9A5 SLC9B1 SLC9B2 SLCO4C1 SLU7 SMAD5 SMARCD3 SMARCE1 SMC4 SMKR1 SMO SMOC2 SMPD3 SNN SNX2 SNX6 SOCS1 SORCS3 SORT1 SOX8 SP8 SPARC SPART SPATA32 SPATS2L SPEF2 SPIB SPINK2 SPON1 SPPL2C SPRY1 SPRY4 SQLE SQSTM1 SRBD1 SRC SRP54 SRPRA SSPN SSTR3 ST14 ST3GAL4 ST8SIA4 STAC2 STAP1 STARD3 STAT1 STAT4 STH STN1 STRBP STRIP2 STX1B STXBP5 SUCLA2 SULF2 SUMF1 SUSD3 SWAP70 SYNE2 SYNGR1 SYT17 TAB1 TAGAP TAGLN2 TALDO1 TAMALIN TANGO6 TAPBPL TAS2R3 TAS2R4 TBC1D2 TBC1D2B TBC1D31 TBC1D4 TBC1D9 TCAP TCEA3 TCEAL1 TCF3 TCF4 TCL1A TCL1B TCP11L2 TCTN1 TEDC1 TESPA1 TET2 TEX12 TEX48 TEX53 TGFBR3 THAP11 THBS3 THG1L TIMELESS TIMM10 TIMM8B TIMMDC1 TIPARP TIRAP TLR6 TM7SF2 TM9SF4 TMED1 TMEM106B TMEM11 TMEM116 TMEM131L TMEM163 TMEM186 TMEM196 TMEM200A TMEM204 TMEM205 TMEM229B TMEM268 TMEM273 TMEM39A TMEM43 TMEM51 TMEM71 TMEM80 TMEM9 TMOD1 TMX3 TMX4 TNC TNFAIP2 TNFAIP3 TNFRSF13B TNFRSF13C TNFRSF14 TNFRSF17 TNFRSF1A TNFRSF25 TNFRSF4 TNFSF11 TNFSF15 TNFSF4 TNFSF8 TNIP3 TNNI1 TNNT2 TNP2 TNPO3 TNRC6B TOMM40L TOP6BL TOX2 TP53I3 TP53INP2 TPCN1 TPD52 TPPP3 TPR TPRG1L TRADD TRAFD1 TRAK1 TRANK1 TRAPPC4 TRDMT1 TREH TREM1 TREML1 TRIM14 TRIM21 TRIM24 TRIM25 TRIM45 TRIM59 TRIM8 TRIP11 TRMO TRMT112 TRPC1 TSC22D3 TSHZ2 TSNAXIP1 TSPAN13 TSPAN18 TSPAN2 TSPAN33 TSPAN4 TTC1 TTC21A TTC34 TTC39C TTC7A TTF2 TUB TUBA1A TUBB1 TUBB6 TUNAR TXK TXNDC11 TYK2 UBASH3A UBE2A UBE2D3 UBE2E2 UBE2H UBE2L6 UBLCP1 UBN2 UCP2 UNG UPK1B UPP1 USP2 VAMP1 VAMP5 VANGL1 VCAN VCPIP1 VEGFB VIM VPREB3 VPS29 VPS37C VPS9D1 VSIG10 VWDE WARS1 WASHC5 WDFY2 WDFY4 WDR12 WDR19 WEE1 WHRN WIPI1 WNT10A WNT3 WSB2 WWP1 XCL2 XRN1 XRN2 YWHAH YWHAQ ZBED8 ZC3H12C ZC3HAV1 ZC3HAV1L ZCCHC14 ZCCHC7 ZDHHC1 ZDHHC19 ZDHHC23 ZEB2 ZFP36L1 ZFP90 ZFYVE26 ZG16B ZGLP1 ZKSCAN2 ZMAT4 ZMIZ1 ZNF23 ZNF296 ZNF385A ZNF391 ZNF438 ZNF683 ZNF827 ZNHIT2 ZPBP2 ZRANB3
